Paper: PMC11885840
Gene lists read by software from the paper's tables and supplementary files (Rummagene). Names were converted to human gene symbols, whatever the organism studied; row order is not kept.

Column: 42003_2025_7813_MOESM3_ESM.xlsx-Supplementary_Table_3-Unnamed_6
Genes (12): EGFR, ZNF559-ZNF177, ZNF813, EIF2AK4, LAMC3, COL4A1, ADA, PDE10A, ZNF268, ADCY1, COL1A2, ADCY10

Column: 42003_2025_7813_MOESM3_ESM.xlsx-Supplementary_Table_3-Unnamed_7
Genes (10): ADCY3, ZNF211, COL4A1, FLT1, COL2A1, ZNF420, COMP, ADCY2, JAK1, ZNF641

Column: 42003_2025_7813_MOESM3_ESM.xlsx-Supplementary_Table_3-Unnamed_8
Genes (10): COL4A1, STAT1, ZNF786, COL4A2, ADCY3, PDE10A, ZNF558, ITGA2, ADCY5, ZNF480

Column: 42003_2025_7813_MOESM3_ESM.xlsx-Supplementary_Table_3-Unnamed_9
Genes (11): ADCY5, ZNF791, ADCY4, ZFP90, ZNF569, IGF1R, ZFP30, LAMA1, ITGA11, AK8, ITGA4

Column: 42003_2025_7813_MOESM3_ESM.xlsx-Supplementary_Table_3-Unnamed_10
Genes (11): FLNB, ZNF169, ZNF560, ADCY4, ADCY9, ITGB1, ZIM3, ITGB6, GNG11, ADCY6, ZNF383

Column: 42003_2025_7813_MOESM3_ESM.xlsx-Supplementary_Table_3-Unnamed_11
Genes (11): ITGB5, SHC4, AK7, ZNF169, ZNF100, ITGB8, ZNF563, PARVB, ZNF721, ADCY8, AK9

Column: 42003_2025_7813_MOESM3_ESM.xlsx-Supplementary_Table_3-Unnamed_12
Genes (11): ZNF25, ZNF709, ADCY9, ZNF585A, ADK, LAMA2, FHIT, ZNF114, MET, TNC, ITGB6

Column: 42003_2025_7813_MOESM3_ESM.xlsx-Supplementary_Table_3-Unnamed_13
Genes (11): AK8, AK3, ZNF12, ENPP4, ZNF311, PDGFA, LAMA3, ZNF721, EIF2AK1, ADSL, ITGA6

Column: 42003_2025_7813_MOESM3_ESM.xlsx-Supplementary_Table_3-Unnamed_14
Genes (10): ADCY4, ZNF780A, ITGA1, ZNF585A, LIG4, PIK3CD, LAMB2, ZNF160, ZNF850, AK5

Column: 42003_2025_7813_MOESM3_ESM.xlsx-Supplementary_Table_3-Unnamed_15
Genes (12): JAK1, ZNF615, AK2, SHC3, ITGA2, PRKCB, PTK2, AMPD3, ZNF285, AMPD1, ZNF180, AK4

Column: 42003_2025_7813_MOESM3_ESM.xlsx-Supplementary_Table_3-Unnamed_16
Genes (10): ZNF544, ZNF254, RELN, ITGA9, FHIT, ITGA8, ZNF699, ZNF619, VEGFA, GUCY1A2

Column: 42003_2025_7813_MOESM3_ESM.xlsx-Supplementary_Table_3-Unnamed_17
Genes (11): PTK2, PDGFD, GMPS, GUCY2C, ZNF300, ZNF454, ENPP4, ZIK1, ZNF568, ITGAV, AK5

Column: 42003_2025_7813_MOESM3_ESM.xlsx-Supplementary_Table_3-Unnamed_18
Genes (10): ZNF841, EIF2AK4, PXN, ZFP57, GUK1, AK5, AMPD3, ZNF304, GUCY1A2, ITGB6

Column: 42003_2025_7813_MOESM3_ESM.xlsx-Supplementary_Table_3-Unnamed_19
Genes (10): AK3, AMPD3, ITGB8, TLN1, NT5C3A, ZNF331, ZFP82, ZNF324, EIF2AK4, GUCY1A2

Column: 42003_2025_7813_MOESM3_ESM.xlsx-Supplementary_Table_3-Unnamed_20
Genes (9): ZNF619, NTPCR, OAS1, ZNF347, GUCY1A2, TNR, LAMA2, STAT1, GUCY1A1

Column: 42003_2025_7813_MOESM3_ESM.xlsx-Supplementary_Table_3-Unnamed_21
Genes (10): ZNF3, PDE1C, NME7, PDE1A, ZNF354A, TNXB, ZNF621, GUCY1A1, LAMA3, OAS3

Column: 42003_2025_7813_MOESM3_ESM.xlsx-Supplementary_Table_3-Unnamed_22
Genes (10): GUCY1B1, ZNF181, ZNF665, LAMB2, ACTN4, GUCY2D, ZNF334, PDE3A, ZNF415, PDE1C

Column: 42003_2025_7813_MOESM3_ESM.xlsx-Supplementary_Table_3-Unnamed_23
Genes (10): ATIC, PDE4D, NME7, ZNF528, TLN2, EIF2AK2, PDE4B, PRKCB, ZNF443, ZNF517

Column: 42003_2025_7813_MOESM3_ESM.xlsx-Supplementary_Table_3-Unnamed_24
Genes (9): ZNF566, ZNF248, ZNF528, JAK1, GUCY2D, AK3, PTK2, PDE4C, PDE6A

Column: 42003_2025_7813_MOESM3_ESM.xlsx-Supplementary_Table_3-Unnamed_25
Genes (9): PDE6G, ZNF534, NT5C3A, PXN, ZNF699, ATIC, ZNF490, PDE4D, ZNF616

Column: 42003_2025_7813_MOESM3_ESM.xlsx-Supplementary_Table_3-Unnamed_26
Genes (9): ZNF350, PDE6B, ZNF468, PDE1A, PDE8A, ZNF540, ZNF568, NT5E, TNR

Column: 42003_2025_7813_MOESM3_ESM.xlsx-Supplementary_Table_3-Unnamed_27
Genes (7): PDE4B, ZNF773, STAT1, ITGA8, ZNF551, ZNF765, PDE8B

Column: 42003_2025_7813_MOESM3_ESM.xlsx-Supplementary_Table_3-Unnamed_28
Genes (8): ZNF3, EIF2AK4, PDE5A, ZNF554, ZNF845, NT5C3A, ACTN1, PDE4D

Column: 42003_2025_7813_MOESM3_ESM.xlsx-Supplementary_Table_3-Unnamed_29
Genes (7): ZNF716, GMPS, ZNF10, PDE6H, ZNF300, ZNF566, PDE1A

Column: 42003_2025_7813_MOESM3_ESM.xlsx-Supplementary_Table_3-Unnamed_30
Genes (7): PDE7A, ZNF585B, ZNF571, ZNF43, ZNF727, PDE1C, ENTPD6

Column: 42003_2025_7813_MOESM3_ESM.xlsx-Supplementary_Table_3-Unnamed_31
Genes (7): OAS1, ZNF582, ZNF561, ZNF141, PDE9A, ENTPD3, PDE3A

Column: 42003_2025_7813_MOESM3_ESM.xlsx-Supplementary_Table_3-Unnamed_32
Genes (5): PDE8A, ZNF583, OAS3, ENPP1, ZNF669

Column: 42003_2025_7813_MOESM3_ESM.xlsx-Supplementary_Table_3-Unnamed_33
Genes (5): PDE4D, ZNF44, RRM2, ZNF614, ZNF615

Column: 42003_2025_7813_MOESM3_ESM.xlsx-Supplementary_Table_3-Unnamed_34
Genes (5): PDE8B, ZNF300, ZNF416, PDE7A, ZNF623

Column: 42003_2025_7813_MOESM3_ESM.xlsx-Supplementary_Table_3-Unnamed_35
Genes (5): ZNF727, ZNF398, PDE8A, PDE5A, ZNF254

Column: 42003_2025_7813_MOESM3_ESM.xlsx-Supplementary_Table_3-Unnamed_36
Genes (5): ZNF432, ZNF529, GMPS, ZNF77, PKM

Column: 42003_2025_7813_MOESM3_ESM.xlsx-Supplementary_Table_8-Supplementary_Table_8_List_of_HA-eQTLs_included_in_significant_LASSI_windows
Genes (8): PRKCE, IGF1R, COL4A1, PLCE1, RYR3, ITGA8, PDGFD, LAMC2

Column: 42003_2025_7813_MOESM4_ESM.xlsx-Table_4-Table_4_List_of_genes_used_to_generate_the_circular_network_reported_in_Fig_2a
Genes (231): ZNF558, ADCY4, COL2A1, ITGA1, ZNF699, GMPS, NME7, ZNF124, AK2, ZNF415, PIK3CD, LAMC3, ZNF443, COL4A1, ZNF112, ADCY9, ZNF184, VEGFA, ZNF615, ZNF169, AK5, GUK1, ZNF571, ZNF136, AK4, ENTPD1, ITGA2, ZNF160, ZNF569, ZNF669, AMPD1, MET, AMPD3, ZNF480, ZNF841, ADCY8, ZNF383, ZNF813, OAS1, ZNF791, FLT1, ZNF568, ZNF716, ZNF331, ZNF324, LAMC1, ITGA4, ZNF211, ZNF585B, ZNF300, ZNF528, ZNF529, COL4A2, ZNF100, ZNF566, ZNF91, ZNF311, ZNF551, PDE5A, ZNF354A, ZNF544, ZNF786, COL4A4, ZNF490, PDE6B, ZNF665, ITGA6, JAK1, LAMB4, SHC4, PDE6A, ZNF709, PDGFD, ZNF420, PDE6G, PDE4C, ITGA8, ENPP1, ZNF721, IGF1R, ZNF3, ADK, ZNF23, ADCY6, ATIC, GUCY1A1, TLN1, PDE8B, LAMA3, ZNF10, ZNF19, PDGFA, ZNF30, ZNF416, PDE1A, PDE8A, EIF2AK3, ZNF248, PARVB, ITGB8, ZNF432, PDE3A, ZNF77, ZNF540, ZNF114, COL9A1, ADSL, NTPCR, ZNF780A, PDE1C, ZNF623, ADCY2, PDE9A, AK8, ZNF180, ZNF343, ZNF350, ENPP4, ZNF554, PDE4D, PARVG, ZIK1, ZNF177, ZNF727, ADCY10, ENTPD6, ADCY3, ZNF517, ZNF141, ADA, NT5E, ZNF582, PXN, ZNF561, ZNF559-ZNF177, ZNF398, AK7, STAT1, FLT4, GUCY2D, TNR, COL9A3, ZNF25, ZNF845, AK9, ZNF44, AK3, RRM2, PDE6H, ZNF454, PDE7A, ITGB5, ZFP57, LAMA2, ITGA7, ZNF616, ZNF619, ZNF304, ACTN4, ZFP82, ZNF347, ZNF560, ITGA11, RELN, COL6A6, OAS3, ITGAV, PTK2, ZNF461, TLN2, ZNF621, ZNF534, TNXB, ZNF334, ZNF285, ZNF671, GUCY1A2, ZNF765, ZNF585A, LIG4, TNC, GUCY2C, VWF, GUCY1B1, ZNF181, FLNB, ITGA9, ZNF783, PRKCB, SHC3, NT5C3A, EIF2AK1, PKM, ITGB1, GNG11, LAMA1, ZNF641, LAMC2, ZNF614, ZFP90, EIF2AK2, ZNF790, ITGB6, ZNF268, ZFP30, EGFR, COMP, EIF2AK4, FHIT, ZNF563, ZNF7, ZNF254, ZNF468, ZIM3, FN1, PDE10A, ITGB3, COL4A3, ADCY5, ACTN1, ZNF773, ENTPD3, PDE4B, ZNF583, ZNF850, LAMB2, COL1A2, ZNF12, ZNF43, ZNF772, NT5M
